Source: Rummagene, which extracts columns of genes from supplementary tables. Genes are given as human symbols even where the study used another organism, and not in the table's order.

Genes (12): ANXA1 BRAF CDH1 CDH2 CHEK1 COL6A1 MS4A1 MTOR RAB25 RPS6KA1 YAP1 YWHAE
Column: 41598_2025_23137_MOESM5_ESM.docx-0-Gene

Paper: PMC12603150
